Gene lists read by software from the paper's tables and supplementary files (Rummagene). Names were converted to human gene symbols, whatever the organism studied; row order is not kept.

Genes (2417): ENAH, ATXN7L3B, SPATA12, DROSHA, CHAF1B, HTR3D, SOX11, NCK2, LAMC2, ACAN, PDE4DIP, ELAPOR2, TMEM98, RPL11, FCGR2C, ITM2C, PAK6, IGDCC4, FEM1C, LARGE2, MYO10, LHX2, MRAP2, PWP2, FAM20C, GPR37L1, DENND1C, ITGA5, RAB5C, HEPHL1, SH2D3C, EFHB, TRPV4, GFRAL, OR6M1, TSSK3, CCDC190, ASB14, SLC27A5, KIF26A, LANCL2, CRYBG2, YWHAE, KPNA6, CHRNA10, BUD13, CHAT, CAB39L, SPSB1, PTGER2, TFAP4, ELMO1, C1QTNF6, ZAP70, LRFN5, FXYD4, NIPA2, RHBDL3, ETFA, SERPINF2, UBL3, FAT1, CTTN, ACSS3, PRIMPOL, HOXB13, RBM20, TULP4, EIF2B2, DMRTB1, CST7, GSX2, OR4K2, EPHA8, CCNY, SELL, PTCRA, ODAD1, FGD6, ST3GAL3, C8orf33, TRIM64C, UQCC4, KCNG3, SORBS2, FBXO34, ALDH1A2, RBFOX1, SGCA, TRIT1, NEK7, ACTL8, NFAT5, AGAP3, ANKMY1, SPNS2, SLC1A7, MOGAT1, AUTS2, PRDM7, HP, ZNF239, MFAP4, DLX3, TJP1, VGLL4, COL4A2, CEP120, USP47, BCL6, GALNTL6, C9orf152, SYNJ2, MATCAP2, SLC25A25, GINM1, TP73, PXDNL, PER1, FBLN2, MAP3K3, GCNT1, NFATC2, E2F1, KDM4B, FBXO6, DNAJB12, MRPS23, LGALS14, RNF150, PTTG1IP, ZHX3, KIT, VWCE, KCTD7, P2RY6, PTGR1, CATSPERG, LRRC8C, C8orf76, TMEM237, CYS1, PTPN5, PLCE1, CNTN5, SUSD2, PRIMA1, ESD, CRMP1, TTLL10, FNDC3A, GPR21, PPP3CB, MIF, RNASE10, CNTN2, UEVLD, AP3M1, EIF5A2, RAP2A, SMOC1, FAM234B, CARMIL2, SERP2, REEP3, LRPPRC, FBLN7, FRMD4B, OSBPL3, C1QB, PCDHGB7, CUL3, PRKCZ, PREX2, CSNK1A1L, ORC2, PCCB, RAMP2, TLR1, PCBP3, CCDC136, TMSB10, FSCB, CPLX1, PACRG, MAJIN, ATP1B3, PCOLCE2, B3GALNT1, CAMP, FAT2, EXOC2, KCNIP1, CREBBP, OTULIN, ZFHX3, KRT38, IGSF21, SCGB3A1, STK39, SHISA9, IGSF10, SOCS1, AK9, RAD51B, CRK, ANXA3, PRDM15, RAPGEFL1, CREG2, MTHFR, MKKS, APCDD1, PTPRR, C20orf204, CNOT12, MCAT, OR8B2, NEK9, CHST1, WNT9A, SCN9A, FRMD4A, PDGFRA, OPRL1, KIF1B, TRAF3IP3, RUBCN, AIF1L, ZNF385D, FRAS1, IRS2, GPRIN1, SVIL, PCBP4, SNRPB, SUSD6, PKDCC, IPO7, CDK5RAP3, ADCY1, ST6GAL2, GATB, SPRR2F, SACK1F, RBM38, LRTM2, C12orf75, TRAF5, ADSS1, PSME4, PRDM11, RGS21, YTHDF2, ISLR2, MLIP, GNPDA1, PRSS23, WDR81, PODXL, PRICKLE2, GET1, IGSF9B, PGGT1B, SALL2, STRA6, NLRP12, PRKD1, LBR, ZDHHC22, TMEM161B, CD34, PDE1A, TRAP1, INSL6, DPP9, DLGAP2, PRMT2, RABL2A, RAD1, SPATA13, ZNF608, TVP23A, GOLM1, PRR15, TRIM62, HPCAL4, RNF208, AFG2A, RTKN, VAV3, DAAM1, FJX1, ELL, FAR2, REG4, WRN, KLK1, SEZ6, FOXO3, GNL2, MORN3, SHE, CEP78, ENPEP, KANK2, TAX1BP1, MEF2A, GRAMD2B, PRKCE, PDZD8, SPTB, SULT1C3, FAR1, PPP5C, FIBIN, IKZF4, PFKFB2, GATD3, DHRS9, KLF16, RETSAT, CPQ, CMTM7, CTDSP2, WWTR1, ZW10, FICD, VAMP8, SBSN, PKD1L2, C6orf132, NUDCD3, SLC4A5, OCIAD2, TMEM132B, HDAC9, FLRT2, DNAJA2, NODAL, PITPNM2, COBL, NOC4L, GIT1, TBC1D4, CA8, CDK5RAP2, SLC9C1, MYO6, ZNF395, P2RY1, GNE, ETFRF1, GLI2, CCDC8, DPYD, ZFP14, FAM177B, TIMD4, PFKFB4, CCND3, LIMS1, SLC2A10, GIPR, BICRA, PASK, ANKDD1A, CBLN1, ACTRT2, EBPL, FBXW10, DNPEP, FRG1, POFUT3, IFT74, KLHDC7A, GLT8D1, FOXC1, AMIGO2, BNIP3L, PIK3R1, GPD1L, ZIM3, CUEDC1, FAM13C, STMN3, EDIL3, GSTM2, CARS1, CASQ2, BARX2, NANOS2, ZNF419, RAP1GDS1, ATP8A2, RPH3A, RALGDS, MGAT4A, ABR, PLXND1, CEP55, LRRC3C, FREM1, DISP3, TGFB1I1, RALYL, S100A7, R3HDM1, FOSB, TPGS1, STATH, BCAN, TRIM61, PAX2, HPN, SLAMF6, OR52A1, NDE1, NPTX2, OR9Q1, EGLN1, AHSA1, NAA50, ANKS1B, PLOD3, GP1BB, IZUMO1R, VPS13B, ADAMTS20, CLK3, TSC22D2, PEMT, TARP, CUX1, SNORC, HLF, CLUH, CNBD1, HBG1, CHRNA3, AXIN2, GREB1, ILKAP, ZEB2, NSD2, ILRUN, SLFN12L, SVOPL, PIK3CD, NDUFAF2, RND1, ELP3, KCNK12, CRABP1, SLC17A5, SESN2, CDCP1, WFDC1, ZNF267, CTBP2, SAFB2, THAP3, ATP6V0A4, NDUFB4, BSND, TSPAN4, KCNA2, SUMO3, CAMK2D, LOC101929614, GATAD2B, VEPH1, NOX5, FOXD1, CD180, CAV1, RGS1, ADAM12, LMNB2, TBC1D1, NRIP3, MATK, RGS19, CA10, PLA2G15, KLF7, ATAD2B, SLC19A3, PFDN1, WDR27, MIS18BP1, IL17RC, VSTM4, DSTN, CTDSPL2, RESF1, KCTD20, NDRG2, ERI3, YY1AP1, AGBL1, EPHX3, TMCO4, BHMT, KLHL29, ZFAT, FSTL3, SLC25A18, ZCCHC14, OCSTAMP, LAMA1, PARP11, HOMER3, HP1BP3, NPVF, CFD, MT1F, GSTA3, LRRC75A, TGFB2, FIGNL1, FUT9, IFITM10, CCDC42, PTPRO, KHDC1, FOSL2, MTARC1, FAM53A, PPME1, MCM9, KCTD12, CELF1, INTS13, DUT, SLC29A4, HHIPL1, PRRC2C, MPPED2, SAMD5, PAX6, MROH1, ITIH3, PHF21A, ITGB6, JADE2, COQ8A, AP3B1, CHRNA4, BIN1, RUNX2, WDFY3, PLAU, CCDC34, TRPA1, DGKE, RBM5, GRIP1, LDLRAD4, TTC39B, SPN, CYP27C1, PPIL3, RGS7BP, CXXC4, CDCA2, CASP12, SLC15A1, LDB3, ENO1, ULBP2, SLK, MFHAS1, EFNA1, PPP1R1B, CUL5, KCTD13, STARD13, KCNK17, ARHGAP15, PRKD2, CD247, LRRC20, ATXN7, ELMOD1, C7, BRSK2, CHD7, IL6R, FKRP, RAD21, OR2AG2, CD300LB, TRIP10, AKIP1, SEC22A, SH3BGRL3, CCDC40, TC2N, FOXD2, SH3D19, GALNT18, RTCB, DLX1, POU2F3, CASP3, CDCA8, ADK, ITGA9, JCAD, RRP7A, S100A12, NUP35, MED30, NRXN3, UPF1, FAM110B, GPR68, DLL1, TBX5, TLK1, GALNT17, ADTRP, CD40, NAPRT, SOWAHA, CALD1, GPX3, WDR20, ALKBH2, SORL1, CYP46A1, MYBPC2, RPS29, SLC16A3, CSNK2A2, DEFB1, HIC1, TNS4, SLC25A31, FMNL2, DAZL, PLD5, WNT11, ALOX5AP, DOP1B, SPAG11A, PRSS16, ZBTB2, OPRM1, RHOC, TNN, NEIL3, MAP1B, MTRR, PRICKLE1, RHOBTB1, FXYD2, CDC42EP4, ANAPC7, PSMG4, LAMP1, FCRLB, UBIAD1, PPP4R2, SEMA5B, KCNK3, MTCH1, RHOU, OR6B1, ZNF683, FPR3, RNF13, KRT86, OTP, TBC1D22A, FGF5, ASIC2, HACE1, MAP3K1, AAK1, SIM1, GRIK2, MBOAT1, PSMB11, ID2, RERE, ABCA9, DBX1, PHLDB2, TBX18, CYP4F2, MMD2, HNRNPA1L2, CHERP, ARHGAP42, ASCL2, STARD3, THSD4, RAG1, GGPS1, GRM1, HPSE, GRB14, NUCB2, CYP7B1, DPM1, CRACR2A, RPUSD1, RNF135, PUM2, PUS7, GTF2A1L, IGF1R, COL3A1, ATP10B, ZNF124, NEK10, BRICD5, OXER1, KRABD1, TTC23, SNRNP48, EBI3, BLTP1, RNF152, IMPG2, TMEM40, HNRNPLL, ATF7IP, IDH2, PLVAP, YBEY, PRP4K, ZGPAT, NEUROG2, TAF1C, INPP5A, CD300E, CLPTM1, PARP8, TNFRSF10A, LRIG1, PDE4D, BACH2, PLBD1, PRLR, SH3YL1, NUF2, SLC8A1, MAB21L4, APBB2, FYN, SYT1, CD38, SLC7A8, TUBA1C, PSMB1, IQCC, OSCP1, OR4C6, FBXO47, TTF2, CACNA1E, ZNF543, CAP1, CCM2, MAP6D1, CCDC3, GNB1, SMIM2, DYSF, HS3ST5, ARHGEF4, CPXM2, FGF6, ABCA5, CCDC80, SLC25A38, AHCYL2, FZD4, NAT10, FGFR2, PRKCA, PWWP2A, SORCS2, MAGEF1, CEP170B, ARL6IP5, ACSL6, IFT52, ITGA6, VAPA, LRRK2, SAR1B, SH3PXD2A, LLGL2, FAM78A, GLIS3, BBIP1, ADCY9, KRT8, PPARG, NME1, CIZ1, FCRL4, PLCL1, MROH2B, ATP8A1, SHH, JAK1, ARHGAP21, MPP7, CYP3A7, SEMA7A, KCNQ2, EPN3, SWAP70, EXOSC2, NTF3, AMN, TPO, IPCEF1, KCNK9, MUC16, DENND3, SLC18A1, LIPM, TDG, ACKR4, FLT3LG, SNX8, UBASH3B, CEP112, ZNF827, FLRT1, RTN4, CEACAM19, SCG5, KLF6, INO80D, RBP4, CASZ1, APLP2, PMP2, ARPC3, EHMT1, RGS20, AKAP13, PDE10A, CYP2U1, ACP3, ARHGAP25, KLHL42, TMEM263, RANBP1, ZNF460, RALGAPA2, SNTG1, TIFAB, EFNA5, BAG3, YAP1, STYK1, MICALL1, METTL22, TAS2R16, SPTBN2, SYNM, PLD1, FOXI1, IFT57, SLC35E3, FFAR4, SCEL, WDR1, IL32, RASA4, LACC1, GEM, DHRS7, RPL32, RNF217, FNDC9, NUDT12, GNLY, HAPLN2, BPIFB1, CDYL, IL2RB, SPTY2D1, ACVR1, SYPL2, SOX1, RPL31, SEMA6B, HRH2, TRIM42, IL18, MCRS1, TAB1, CEP68, MIA, MRPL32, FBXO31, DPP10, CFLAR, FGR, GPM6A, ANO2, AP1S3, RPS23, SRMS, ARID3B, REV3L, EFCAB13, SHISAL2A, SPRED1, COL6A1, TINAGL1, EML1, C4orf50, ZNF99, PPCDC, SKOR1, BLMH, PSMC3IP, ARHGAP33, TAC3, RFTN1, SCLY, MCC, TESPA1, C14orf132, CCR8, TNS3, DAB2IP, CHST13, RNF212B, MXD3, WBP1L, NRIP2, C10orf90, SP2, SLC25A47, ZNF727, EDN2, TLCD3B, OMA1, COL1A2, LYST, OPALIN, OSTM1, CYRIA, GRM3, PARP15, GABRD, ANHX, B4GALNT3, HTR1B, ERC1, AGPAT4, MGAT5, LMAN2, RPA3, SFRP5, CPNE7, RGL1, HMGB4, MTCL2, DDX51, FGFR3, ZNF845, DAGLB, MYO9B, CXADR, SUSD4, CDC42BPG, SDK1, PDS5B, URI1, LGI1, DPP6, GAS7, DOCK3, LGALS3, RASA3, MUC8, CYTH3, CMKLR1, MYLK4, IRF1, PASD1, TPBG, TM9SF4, DOK7, HSPA13, ZNF33A, ARHGAP12, RAB11FIP3, SLC9B1, FAM241A, NKAIN1, SSB, TIMM22, GC, HTRA1, SHBG, CCDC33, MAP3K4, DPF3, TMEM181, PIAS4, KRCC1, MICU1, DLG4, IHH, CNTN4, SMIM29, SREBF2, FBXO38, FLT1, RPTOR, GRID1, MGAT5B, MAGI1, CASP8, DPEP1, WNT5A, PLXDC2, TP53I11, WNT7B, ST8SIA1, MAB21L3, RARB, JARID2, MAST1, BOC, SPATA4, CDPF1, TMIGD2, CPEB4, TOX, CDR2L, DIS3L2, ERGIC1, ATXN10, OTUD3, THAP4, SGCD, HEG1, CSF3, ZFPM2, EYA1, GSPT1, SIPA1L2, FOLH1, PHLDA1, SLC37A3, ME3, EGLN3, SYNE1, CXXC5, PLS1, ADGRB2, DCTPP1, SH3BGR, SRPRB, YLPM1, TERB2, DNMT3A, FREY1, SCARB1, ADARB1, CALML4, JAG1, FBN2, SLC2A7, RTP4, GCNT4, CDC42EP3, GAK, FXYD7, WIPF1, FCN1, FER1L5, TSC22D1, SAA1, SNX21, KIAA0930, VPS33A, XRN2, ESR1, NOTUM, KLHL38, SPTBN4, FBXO7, MECOM, TNFRSF19, CAND2, LMO1, SCGN, CASR, CDC42SE2, DYNLT5, COG7, C13orf42, WDR5, TBC1D14, IGFBPL1, LARGE1, NPHP1, GDF7, SOBP, CCSER2, CAPZB, RHBDF1, ERICH1, CNOT7, SLC39A14, STIMATE, KRABD3, SEPTIN9, LMO3, MTERF2, FNIP2, CPNE5, GRIK4, FBRS, ZMPSTE24, PALM, KLHL20, LNPEP, UBE3D, PPP1R15A, ACTR10, LGMN, SEC14L1, MOB1B, PACS1, RIOX2, F13A1, INSYN2A, ARL8B, TCHP, MLPH, MAPK3, GLI3, AKR1C1, MAN1A2, DNAJB6, HOXB3, LHX1, GBP1, PRPSAP2, ZMAT3, TOP2B, NCOR2, CUL1, PAPPA2, SLCO2B1, UBE3C, MYMK, PIMREG, HINFP, UMODL1, GNA13, EPC2, NOL10, ARPC1B, HCN2, STIM2, NCALD, TYW5, ITGB5, RAB22A, G3BP1, CCZ1, SINHCAF, GFI1B, NT5C2, NAA25, HECA, SOCS3, PROSER2, EGR3, SPOCK1, MGMT, ADHFE1, APOL1, SLC4A4, SORBS1, PTCH1, TLE1, USP29, MTFR1, PFKL, PDGFC, SPACA3, TFEB, ARF4, PIGM, STXBP6, ZSCAN25, ZDBF2, CCDC60, SCRN2, ANK1, FAT3, POM121L12, KRT3, TSPAN18, CRABP2, ADAP1, ARRB1, DRC11L, PDE1C, CYP3A43, IL16, GCLM, CYFIP1, LDHAL6B, FN1, H3Y2, S100P, S1PR3, LHX5, H3-3A, GPT2, MYH10, CHGA, PRSS37, BAK1, GABRG3, PYCR1, SIGLECL1, IQGAP2, B3GAT2, GLCCI1, SAXO6, PPM1E, ACTC1, TP53TG3, RGS9, BEND7, FEZF2, FOXL2NB, PIRT, MSANTD1, WSCD2, NRG1, DUSP1, KCNIP2, UGT2B4, SORCS3, KCTD1, VEGFC, MICALL2, CAMK2B, RRAGC, FBXL18, GPR6, EXTL1, SH3BGRL2, ACVRL1, DNLZ, COX10, COL8A1, ITGAE, DUSP22, EXOC4, ANO6, SCML4, GNB4, DCUN1D5, DDX25, SEC11C, STC1, NMI, CSMD3, ZNF425, MYOZ2, AFF3, FMNL1, PRXL2A, OR10AG1, TJP2, ARHGAP18, SND1, PICK1, RHBG, OR5L2, PPP2R5A, HMGCS2, KAZN, CCK, UBE2J2, BDNF, FBXL7, XXYLT1, FASLG, KCNC4, CLCA1, WDFY4, CDC25A, RYK, SREK1, PXDC1, CLDN10, RGCC, ZNF202, TMEM52, MAD1L1, PLXNA1, FRMD1, GRHL1, IL10RA, FBXW11, RCAN3, PPA1, PLAC9, HBQ1, TMEM18, KCNJ4, ZNF703, SLC36A3, TRMT9B, CACNA1C, KLHL6, PHYKPL, TBC1D5, ADCY8, CACNA2D3, FGF14, CNTNAP5, ADGRL2, A2M, RIMS1, ULK1, CDH11, SNU13, UBTFL1, FGF8, SMAD6, SIGIRR, IRF7, KLHDC7B, C1orf167, ZAR1L, RHCE, HDAC7, COLGALT1, NEU3, KRR1, RASGRP3, CLDN14, C10orf105, NREP, LCE1A, TNFRSF1B, TPBGL, RYBP, CCDC141, SFT2D3, PTPA, GXYLT1, PCSK9, MKRN2OS, MINDY4, MN1, CARHSP1, SOX6, KLF13, PDK4, DNTTIP2, GARIN6, ARF6, HIVEP3, SLC1A2, PSMD1, QTMAN, PSMC1, MELTF, AK5, SLC20A1, COL1A1, MZB1, HSD17B3, C8B, MBP, DMTF1, MYOF, KCNIP3, FYTTD1, PPARGC1A, PPEF2, IRX1, MRTFB, CHIT1, DEPDC1B, OR8G1, DMTN, GALNT11, MESP2, ITGA2, RWDD4, DENND5B, SH3BP5L, NELL1, CNPY1, B3GAT1, HOXA2, EXOC3L4, ACTBL2, NEDD9, DOCK4, RHBDF2, KRT19, PDE8B, TMEM134, OGFRL1, ARHGAP39, RAB40C, CCDC77, TIMP2, GPR84, TTLL6, OR2L3, FYCO1, KIRREL1, FHL2, SRP72, OLFML2B, ITK, INSC, LZTS1, SLAMF7, NXN, EGFL7, RASGRF1, TEKT3, ASCL5, IGF2BP1, CD3G, NRP2, CIMAP1D, KIF26B, LMO2, KRTAP13-1, CD164, PDE4A, SLC22A23, DTL, NFE2L2, ENGASE, PPP1R16B, MICAL2, RFPL3, SLC12A7, SARAF, ARHGEF37, ATG7, HPS5, PRKAG2, NRTN, KDM3A, ZNF679, FAM76B, ARL4A, RFC3, RUNX1T1, JAML, LRCH1, TMEM175, GRAMD1B, ZNF862, TIPE3, BCAR1, TOB1, PLEKHH3, MTUS1, SLC40A1, IRGC, ETS1, PAPPA, ADIG, IBTK, ASIC3, OSBPL9, MYLK, DLG2, MAP4, CMTM2, KCTD16, CCDC154, SYNE3, IL17REL, GOT2, RMDN3, EIF3B, ASPH, C1orf87, RBCK1, DENND2B, ITGA11, TAPT1, HOXB1, NEUROD1, AQP12B, MMP16, NKD2, PLOD2, STARD4, PHACTR1, PTPRA, BACE1, GSDME, TOR3A, MGLL, FURIN, OPCML, TRIM9, CLPB, MRM1, NSMCE4A, PTGER4, HS6ST1, APC2, KCNMB3, SAC3D1, BMP5, PDZRN4, NPPA, TFAP2C, LRRC3, PRAG1, PYHIN1, CHSY1, ZNF235, WIPI2, PRKG2, PDGFB, CLEC3A, CSNK1D, HTR4, NFE2, SLCO1A2, PMM1, LSP1, CADM4, EN1, MGST1, NPHS1, ANKRD30A, NOX3, TENM2, RFTN2, SFTPA1, CCNC, ALCAM, MAP3K7CL, COX15, CMAS, ROBO1, COMMD8, RYR1, RET, TRAF7, GLYATL2, EVX2, BNIP5, HMX1, MUL1, OR2AT4, ACVR1C, PIK3C2G, TTC34, PAK4, FOXP1, NGB, RORA, ERVFRD-1, EXT1, PCDH18, NRDE2, CDC50B, MOCS2, SLC71A2, IGF2, RBMS1, CEACAM1, KRTAP11-1, EEPD1, RCAN2, THOC5, NECAB3, SSTR3, SLC2A8, PDE11A, RUVBL1, WSCD1, ADAMTS9, AHRR, DESI2, FAM3C, EFCC1, LRRTM1, LYSMD4, MISP, BAHD1, GAB2, SPRING1, METTL5, PHYHIP, SASH1, PRMT6, LHFPL7, RASD2, SLC24A3, OR7D2, EVI5L, UBE2J1, SCN2A, TOM1L1, OR10A7, EPB41L5, ST3GAL6, RTN4RL1, ALG14, CCDC127, SUGP1, UTRN, SNED1, EPS15L1, CDCA7, ZNF789, SYNPO2L, NINJ1, JPH2, YJU2B, NAV2, OR52N4, ACTA1, DOCK10, TBL1XR1, SLC16A14, PON1, NOL4, FOS, WDR11, BCL11B, RGS3, NANOS1, SHROOM3, CIBAR2, RNF166, TANC1, ZSCAN20, TACC1, SNIP1, FKBP1A, TRIB2, FANK1, GATAD1, SLC7A14, NSG2, SPRY1, CPNE4, TIFA, ABLIM2, DOCK8, SPPL3, LMX1B, SERPINA6, TP53INP2, MPP2, NAMPT, ACTN1, USP30, PEA15, PKNOX2, ST6GAL1, PAM, OR4C15, PMAIP1, PLAGL1, GDF6, DUSP2, VPS41, PROKR2, B3GNT2, IQGAP1, AACS, KCNMA1, CTSO, ICA1, EIF2AK3, PLA2G4A, TEX44, INSL3, ARHGEF17, GUSB, MACF1, SCHIP1, ANK2, DMRT1, EPS8L1, FAM151B, SDSL, BIN3, LRRC61, SRL, ZNF609, GIMAP4, LRMDA, PGAP1, OXCT1, PLCH2, GNAI1, PTPRM, AKTIP, GADL1, LPCAT2, CD55, BUB1B, PTF1A, POMC, ADAMTS12, MRFAP1, CEP85L, CSRP1, FOXN4, NMUR1, GSTO1, HHAT, CISH, TMEM232, NDUFA11, SLC15A2, LHFPL2, MED18, CLEC3B, GLRX3, OR2AP1, KLK7, MKNK2, PGR, CCDC69, FLNB, ATP6V1H, ADGRL3, COL21A1, C11orf91, RTN4R, SLC25A45, STMND1, SRGAP1, CITED4, SORT1, NAXD, PSMD3, CREB3L2, ARSB, GOPC, SMIM18, NFASC, UBA5, SPMIP10, DAG1, RPN1, OR10H2, FAM53B, GRB10, CCR1, VANGL1, APBA2, COL14A1, LHX6, TPPP, PCSK6, FAM219A, GPR25, POC1B-GALNT4, CD93, CAV2, E2F6, H4C5, GFRA3, EZH1, ICE1, THBS1, P3H2, RAB3IL1, STX2, EPHA7, IFFO2, GJB6, RTRAF, LYN, NIM1K, C12orf76, USP22, BCL7A, PVRIG, PAG1, NCK1, WASHC5, LRIG2, ESM1, TIPE1, CSGALNACT1, COMMD2, IRF5, PATL1, BBX, CDIP1, PTPRD, CDH4, SNRNP40, CADM1, ABCC2, CLDND2, RASSF6, CEMIP2, PRKAG3, PBOV1, BATF, PDE7A, LRP1B, NHSL1, OCA2, SLC37A1, SUMO4, NBEAL2, ENC1, INSYN2B, LINGO2, DPYSL2, PAICS, ITGB3, ST14, IL15RA, EPB41L2, INPP5D, GCSAM, RABEPK, C2orf69, TRAF1, MROH2A, EOMES, ZNF423, CNTNAP4, CCR6, ARHGAP9, DIO2, NR2E3, MFN1, ZNF805, TLN2, CDK14, CHID1, CHRNB4, GPAM, ACOT12, POU3F1, C16orf78, HECW2, KBTBD8, C6orf62, OR2W3, EFNA2, TPD52, PRMT8, BIRC5, WNT4, GRM2, RSPH3, SYNE2, RASAL1, NR4A3, RREB1, RPS6KA4, PEAK3, BAIAP2, TEAD1, MRPL19, CHRDL2, TMEM225, GAS6, SGMS1, NRG3, ANO3, DDIAS, ARHGAP10, ADCY5, METAP1, EMILIN1, OLFM3, PSD3, CFAP20DC, MEX3B, IQSEC1, HGFAC, OXNAD1, ZNF853, STK10, CDHR3, ANXA6, STON1-GTF2A1L, USP25, ATP8B4, TEKTL1, TMEM200A, SNAP47, TNFRSF9, ZBTB38, PTK2, MAP4K4, PRDM5, CLNK, PLCH1, BEST4, EEF2K, CDKN1A, MYO1E, ADGRE2, SOAT2, ZNF689, YWHAH, C9, SLC25A48, BRD3OS, PLEKHH1, ATP1A1, ANXA2, PPP6R3, SGCB, AMBP, FOXO1, LOC100996701, XPNPEP1, ASB4, LDLRAD2, C20orf203, MEF2C, CBX6, MAFA, RPS6KA2, CD163, MYCT1, DNAH5, SMAD3, CORT, CCL13, RBM12B, ZNF467, PDGFA, KIAA1217, KAT6B, NOL4L, MYBBP1A, MPEG1, CCDC110, LEPROT, INKA2, MTCL1, RPTN, CELF2, CDKL2, TRHDE, POU4F3, PLEKHF1, AKAP12, GPATCH2L, LOXHD1, HEY2, GPC5, TTC24, PLCG1, SMYD3, C19orf81, KIF21B, RTEL1, MRPS26, KLRC2, PAPSS2, ETNPPL, TMEM144, GGACT, MAF, FOXE1, ASB5, OSBPL10, PLEKHA1, PKN1, SPATS2L, GRM4, DNAJA3, POU2AF3, BHMT2, CREB5, DGCR6, FAM117A, ZNF496, CRTC3, ERRFI1, RIN2, ZBTB7C, LRTM3, HDDC2, ADH1A, LSM4, TCF7L2, THADA, BICRAL, WNT2, TTC21A, CNPPD1, PLEKHG5, SPZ1, SPOP, ASB1, RABGEF1, LTV1, TXNRD3, PAPOLA, DAB1, NPY, STRA8, SIRPG, MYL10, PPARGC1B, PEX5, ALS2CL, TBX3, MPHOSPH9, PRR23E, SLC2A1, GPC1, ABLIM1, THSD7B, CYP4A11, JPH3, APH1B, OR4F17, MAP3K7, NDUFAF5, GPCPD1, VCAN, SNX33, MAP2, RPL37A, FAM13A, ZNF474, SIPA1L1, PPP1R42, TOMM34, PDLIM4, ZNF843, SIRT6, CATSPERB, ZMYM5, ARMC9, ADAMTS8, BMPR2, VWA3B, SCG2, TXNDC5, C1orf50, TPRG1, ETV4, PRF1, SPATA24, ARID5B, EVI2A, SEMA6A, TTC7A, RAPGEF1, BTBD16, TRIM25, TMEM163, NLRP3, AFAP1, TGM6, GABPA, WEE1, LRTM1, KCNQ1, OR2M2, SLC12A1, SPMAP2L, GRK2, F3, NDRG1, TTC29, MGAT1, CACNB2, LDHAL6A, ZCCHC9, ARHGAP26, PRXL2B, GPR88, ANK3, PNPLA7, LECT2, GSE1, NES, CDH23, MARCHF1, NFKBIE, DENND4A, OR2C3, CBFA2T3, SPMIP3, AHNAK, WIPF3, SPTAN1, SC5D, ZP3, MTNR1B, KBTBD2, PSMB2, AP2A2, TPK1, IL10, PRKAR1B, CSF1R, GRIK3, GPR26, IL7R, C11orf86, SYNC, LHFPL3, CDH10, DMPK, FOXO6, REG1A, CPEB1, ARHGAP24, MLLT1, LDLR, ACOXL, MPRIP, KRT36, FADS2, OR5D13, STX6, PGBD5, CTNNA3, GDF11, TRABD2B, TRIM63, MRPL49, ACTR3B, SCGB1D2, PI4KB, MOS, FRYL, RAD18, KLHL21, FNDC4, IRAK2, ZNF652, IGDCC3, NGFR, EVC, SCN3B, LBX1, GALNT10, GCNT3, ADAM17, NRDC, LOC101927180, QRFPR, HACL2, KCNH6, XYLT1, ZNF585B, PDGFD, CYTH2, CCDC158, WDR49, SLC6A6, B3GLCT, MCF2L, DAOA, MUC19, ADRA2C, OBSL1, TAFA1, FAM107A, PPP1R3B, TLX1, INPP4A, UBN1, ARPP21, CLDN1, DCSTAMP, EIF2B5, FCRL5, SH3TC2, OR10T2, CLIC6, PALLD, IL17RD, PGCKA1, RAPGEF4, HSF5, PRDM1, HRH3, SBF2, WDR86, RHOQ, GRIN2A, DGKA, KALRN, FTCDNL1, AQP1, NMBR, GIPC3, AMPD3, ZBTB4, LPAR2, TIAM2, SEC61A1, ATP2B1, CABIN1, TMEM200B, MTURN, DCHS1, MPPED1, SHISA5, BARHL2, FOXL2, TTLL13, ACTN3, FUBP3, STRN, UPP1, OTOG, PTPRQ, PHLDA2, VWF, CDCP2, OR5B17, MED17, WSB2, MME, IFRD1, ST8SIA6, ZNF787, PDZD2, SLC47A2, TEX29, SLC38A9, RRM2, PIWIL1, FAM117B, UBXN2B, ZDHHC14, SECTM1, HECTD2, DLGAP3, SPP1, CENPA, ZBTB40, QPCTL, SYDE1, SEMA4D, KCNH2, BBLN, ATP13A2, NBL1, GCN1, APCDD1L, ANKFY1, GHITM, ARL15, ARAP1, ISYNA1, SPRR2B, C1QA, DPP4, OTUD7A, MEF2D, NOG, KLF9, TNPO1, KCNS3, ZSWIM9, DGKB, SDF4, ECE2, GKN1, FHIT, ZSCAN18, DYNC2I1, SELENOO, MSR1, SALL1, IFFO1, ASAP1, ANKRD39, FEZF1, FOXB1, GTPBP4, NRN1, KDELR2, TRIM8, PPFIA4, C4orf17, GDNF, IL12A, OXTR, KREMEN2, NTM, ACSBG1, MTUS2, ARPC5, ZSCAN30, RRP8, AKIRIN2, MAN1C1, GALNT2, WNT5B, ETAA1, PARVB, EBF4, NAV1, CNGB1, MINDY3, BTN3A3, NAV3, NECTIN1, PRMT2IP, DLK2, SMTNL2, STT3B, LACRT, C17orf67, TRIO, ERBB4, GNG2, NRN1L, TRAM2, RAB27A, DHX34, SDHB, BMERB1, ZBTB7A, CHRD, ABTB3, C5orf24, SFXN5, HIF1AN, SERPINA9, TARS1, SLC50A1, ZBED2, ARHGEF12, MEAK7, WHRN, TMEM215, FIBCD1, COPRS, TRPM8, LRRN4CL, SOX13, TMPRSS5, ZNF532, ADGRV1, MIER2, HNRNPA1L3, LTBP1, THG1L, RPL26, TMEM202, OR13G1, HOXA1, RLF, FABP5, ZSWIM6, GNG7, APBA1, HSD11B1, RAP1GAP2, PLEKHG4B, PPP1R2B, STXBP2, KDM4C, MUC2, GASK1A, DCPS, EFNA3, TMEM106C, DCHS2, LIMCH1, HS3ST4, UGT8, CD1A, LPP, EVI5, FBXO33, KLRD1, PANX1, SRP19, CMTM6, DOK4, PLAAT3, CD48, SMLR1, SHOC2, TOM1L2, IL38, FASTKD1, SLC28A2, ZNF43
Column: 13148_2022_1327_MOESM2_ESM.xlsx-Sheet1-AccId
Caption: patients with RSA (n = 3) and controls (n = 3). An average of 7.1**2**  Additional file 2: Table 2. Total of DMR between patients with RSA and controls detected through RRBS

Genes (5): DLX3, IGF2BP1, FSTL3, F13A1, ADAM12
Column: 13148_2022_1327_MOESM1_ESM.docx-0-Genes
Caption: forty-three hypermethyl-downregulated DEGs (Fig. 3A). According to the literature and enrichment analysis, six genes (ADAM**1**)  Additional file 1: Table 1: Primers for genes validated using qRT-PCR and pyrosequencing sequencing primers. Table 3. The methylation levels of CpG sites in the promoter regions of FLT1 and IGF2BP1 were detected by pyrosequencing. Table 4: Descriptive indices of air pollutants and climate factors in the city Tianjin from January 1, 2017 to December 31, 2018 (reported as per day). Table 5: PLS-PM analysis for the relationships between latent variables

Paper: PMC9400245
